Paper: PMC9874311
Gene lists read by software from the paper's tables and supplementary files (Rummagene). Names were converted to human gene symbols, whatever the organism studied; row order is not kept.

Column: fneur-13-1086553.nxml--Unnamed_1
Caption: differentially expressed circRNAs, which were all contained in the two databases, are presented in **Table 5**  Predicted miRNAs for the selected significantly differential circRNAs in TBIEPS15FGD4TPCN1PUM2CADPS2
Genes (5): CADPS2, EPS15, FGD4, PUM2, TPCN1
